Gene lists read by software from the paper's tables and supplementary files (Rummagene). Names were converted to human gene symbols, whatever the organism studied; row order is not kept.

Genes (6): FLT1, FLT4, KDR, MCAM, PECAM1, TEK
Column: 12885_2014_Article_5098.pdf-2-Unnamed_0

Paper: PMC4295225
